Paper: PMC7542587
Gene lists read by software from the paper's tables and supplementary files (Rummagene). Names were converted to human gene symbols, whatever the organism studied; row order is not kept.

Column: ao0c01318_si_002.xlsx-Table_S3-Unnamed_2
Caption: ao0c01318_si_002.xlsx
Genes (110): AEBP1, AHSG, ANXA2, AP2B1, ASAH1, ASPG, ATP6AP2, BTD, C1RL, C1S, CADM1, CALM3, CALR, CANT1, CAPZB, CBR1, CCL2, CCN2, CD14, CD44, CD82, CLIC4, CLSTN1, CPT1C, CRKL, CSF1, DCN, DPEP2, DPP7, ECM1, EFNB1, ENPP2, EPDR1, FBLN5, FDPS, FMOD, FN1, FSTL1, FZD2, GALNS, GLOD4, GLRX3, GPC1, GRN, HEXA, HEXB, HINT1, HSPB1, HTRA1, HYAL1, IGFBP4, IGFBP6, INHBA, ITIH3, LAMP1, LDLR, LGMN, LTBP1, LTBP2, LUM, MANF, MASP1, MFGE8, MIF, MMP11, MMP14, MMP2, MRC2, MXRA8, NBL1, NCAM1, NPM1, NPR3, NPTN, NRP2, NUCB1, OAF, P4HB, PCNA, PDGFA, PDGFC, PDIA4, PDIA6, PEA15, PGS1, PLOD1, PLOD3, PPIB, PPT1, PRDX5, PROS1, PTGFRN, RAB5A, RAP1B, RHOA, SCN2A, SCPEP1, SERPINE1, SPON2, THY1, TIMP1, TIMP2, TPM1, TPP1, TYRP1, UTS2B, VCAM1, VCAN, VEGFA, XPO1
